Source: Rummagene, which extracts columns of genes from supplementary tables. Genes are given as human symbols even where the study used another organism, and not in the table's order.

Genes (7): MRM1, MRM2, MRM3, NSUN4, RPUSD4, TFB1M, TRMT61B
Column: 18_2017_Article_2598.nxml--Enzyme
Caption: subcomplex of the mitochondrial RNase P consisting of MRPP1 (also known as TRMT10C) and MRPP**2**  Inventory of mammalian mitochondrial tRNA modificationsTHUMPD2 or THUMPD3MRPP1, MRPP2HSD10 diseaseTRMT11?DUS2TRMT1PUS1RPUSD1RPUSD2GTPBP3, MTO1GTPBP3, MTO1, MTU1NSUN3, ABH1QTRTD1YRDC, OSGEPL1TRIT1TRIT1, CDK5RAP1TRMT5PUS3TRUB2TRMT61B

Paper: PMC5756263
